Gene lists read by software from the paper's tables and supplementary files (Rummagene). Names were converted to human gene symbols, whatever the organism studied; row order is not kept.

Genes (23): MGP, GJA4, S100A10, FBLN2, FBLN5, VEGFC, CDKN1C, BMX, PTPRR, MSX1, SEMA3G, HTRA1, SMAD6, EGFL8, ELN, LTBP4, SYT15, HSPA1A, TM4SF1, EFNB2, COL18A1, SERPINF1, DKK2
Column: mmc5.xlsx-EC-EC_arterial

Genes (18): PRR18, KCNJ2, GPR85, FGFBP1, LYPD1, SEMA3C, SLC1A1, CXCR4, SLC7A3, BCR, DDC, ABHD17C, SCGB3A1, STRA6, CDKN2B, VSTM2B, SPOCK2, TMC7
Column: mmc5.xlsx-EC-EC_ca

Genes (22): UNG, NDNF, METTL1, FTH1, ATIC, CBLN2, BEST1, LMNTD1, DBH, RBP1, MYC, AMT, PRDX3, SRM, CHN2, GPATCH4, LRRC55, NKD1, MOB3B, ATP1B1, DIPK1B, KLK8
Column: mmc5.xlsx-EC-EC_cv

Genes (22): ARRDC4, PLAGL1, FMO1, ADH1A, NBL1, MAFB, CLEC14A, MYOF, EFCC1, PAQR5, NRP2, COL15A1, MMRN1, TXNIP, GPIHBP1, BMP2, LBP, ADGRG6, CRISPLD1, PCP4L1, ACKR5, CCL19
Column: mmc5.xlsx-EC-EC_ven

Genes (26): KIF20A, KIF4A, SHCBP1, KIFC1, AURKB, UBE2C, CCNB1, NUF2, CENPE, DEPDC1, BIRC5, PLK1, BUB1B, DIAPH3, ANLN, MXD3, CDCA5, KIF23, SACK1D, DLGAP5, BUB1, SKA1, HMMR, PIMREG, KIF20B, CEP55
Column: mmc5.xlsx-EC-EC_mito

Genes (23): PLAUR, HECW2, SMOC2, MADCAM1, ANGPT2, APOD, PRRG3, SCN1B, OAF, MCAM, PIEZO2, SIRPA, ADM, PDE4B, PCDH17, KCNA5, CLEC1A, CHST1, PPM1J, SERPINE1, KCNE3, CMKLR1, NOXO1
Column: mmc5.xlsx-EC-EC_tip

Paper: PMC13695117
